Paper: PMC5400622
Source: Rummagene, which extracts columns of genes from supplementary tables. Genes are given as human symbols even where the study used another organism, and not in the table's order.

Column: oncotarget-08-21770-s002.docx-2-Gene
Genes (19): FBN3, OR51B6, PALLD, FIG4, MMAB, OLFML1, PSPH, DTX2, ZC3H3, CROCC, ICAM5, PAK2, NES, TBCK, UBQLNL, BANF1, IFT140, CFAP57, DSG1

Column: oncotarget-08-21770-s002.docx-3-Gene
Genes (8): XPC, SEMG1, LHFPL7, RAI1, MCF2L, BANF1, FIG4, TBCK

Column: oncotarget-08-21770-s002.docx-9-Gene_Name
Genes (24): NCDN, ZNF573, CACNA1S, SIK1, PTPN21, BRIP1, CES3, NLGN3, CPZ, PTPRA, SERPINB7, ZDBF2, TPSAB1, ARSD, PCDHGA6, GALR3, TMEM250, CIB2, ERBB4, MRTFA, POTEG, SERPINC1, CBLC, RASA2

Column: oncotarget-08-21770-s002.docx-10-5_Gene
Genes (7): ABHD17B, EIF4E3, SLC14A1, SAMD5, DAD1, EWSR1, DNHD1

Column: oncotarget-08-21770-s002.docx-10-3_Gene
Genes (7): PDE8B, FOXP1, NR4A3, SASH1, RRP8, EPG5, CEMIP2

Column: oncotarget-08-21770-s002.docx-11-Gene_Name
Genes (7): BLM, RNASEL, PALB2, SBDS, COL7A1, ALK, FANCD2

Column: oncotarget-08-21770-s002.docx-15-Gene
Genes (24): SFPQ, CBLC, TTC14, KIF21A, TMC6, MMS19, KALRN, EEF1A2, CRISP2, BMP15, AGBL1, ZW10, COL6A6, MED22, CYP4F12, TYK2, WNK1, ALPK2, SLC24A4, GPNMB, UBR5, ACACB, TCP11L1, CR1L

Column: oncotarget-08-21770-s002.docx-19-Gene
Genes (10): COL7A1, GATA2, BARD1, FANCE, FANCG, BLM, FANCA, FANCI, MSH2, MSH6

Column: oncotarget-08-21770-s002.docx-22-Gene
Genes (13): ADH7, MUC3A, ATIC, UGT8, ZNF142, TAP2, DACT3, DAAM1, MYH9, MTCL1, VARS1, BRD10, CRY1

Column: oncotarget-08-21770-s002.docx-25-Gene
Genes (13): TERT, BRCA2, BLM, MSH6, TSC1, ALK, TSC2, GALNT12, KIT, FANCM, MSH2, PMS2, PRKN

Column: oncotarget-08-21770-s002.docx-28-Gene
Genes (8): S1PR3, CCDC102B, OR4D10, BTK, ZNF804A, GAL3ST3, KIF24, NPHP3

Column: oncotarget-08-21770-s002.docx-29-3_Gene
Genes (5): EWSR1, RAD50, SASH1, DLG2, MYO5B

Column: oncotarget-08-21770-s002.docx-30-Gene
Genes (6): MLH3, FANCI, CYP21A2, FANCA, RAD54L, LAMA3

Column: oncotarget-08-21770-s002.docx-33-Gene
Genes (6): ATM, PALB2, TERT, TMC6, PTCH2, WRN
